Paper: PMC7015923
Source: Rummagene, which extracts columns of genes from supplementary tables. Genes are given as human symbols even where the study used another organism, and not in the table's order.

Column: 41598_2020_59243_MOESM5_ESM.xlsx-Sheet1-Unnamed_6
Caption: significant mutation enrichments (q-value < 0.05) in 120 TFBS, 16 DHS regions, 10 enhancers, **4**  Supplementary Table 4
Genes (18): ROR2 MADCAM1 BACH2 LTB BCL6 TCL1A DAP3 LRP5 S1PR2 WBP2NL PDGFA BCL2 ITIH5 HIPK2 ANKRD62 BIRC3 RBFOX3 ZCCHC7

Column: 41598_2020_59243_MOESM4_ESM.xlsx-Sheet1-Unnamed_7
Caption: Supplementary Table 3
Genes (7): AMPD3 ST6GAL1 PDGFA TMEM54 AKR1B15 BCL7A ARPC3

Column: 41598_2020_Article_59243.nxml--Gene
Caption: LARVA detected significant mutation enrichments (q-value < 0.05) in **1**  Summary of the regions most significantly enriched in mutations according to LARVADAP3IntergenicBCL6ING2/RWDD4PDGFAHSDL2MALAT1TCL1AC21ORF89/LINC00334
Genes (5): DAP3 BCL6 PDGFA HSDL2 TCL1A
